Gene lists read by software from the paper's tables and supplementary files (Rummagene). Names were converted to human gene symbols, whatever the organism studied; row order is not kept.

Genes (41): RAB3C, CASP8, TET2, ADAM29, CHEK2, ATM, OVOL1, ANKRD16, RANBP9, CDCA7, CHST9, CDYL2, PTEN, TP53, FTO, CCDC88C, ESR1, RAD51B, MRTFA, BABAM1, STK11, BRCA1, PALB2, LGR6, NRIP1, RALY, MDM4, BRIP1, PEX14, CDH1, FOXQ1, TCF7L2, TGFBR2, HNF4G, ZNF365, BRCA2, EBF1, PTHLH, ZMIZ1, PDE4D, FGFR2
Column: 12885_2018_5133_MOESM1_ESM.docx-0-Genes
Caption: the present study, we investigated the breast cancer genetic architecture in a set of **1**  Table S1 Breast cancer loci and variants investigated in the Tunisian population. Table S2 Data sources for in silico analyses of variants with high RegulomeDB scores. Table S3 Allelic frequency of the selected breast cancer polymorphisms and comparison of these frequencies between Tunisian and HapMap populations (Pairwise pvalues < 0.05). *Polymorphisms highlighted in grey are the four SNPs that showed an allelic frequency significantly different between Tunisians and all other HapMap populations. Table S4 MicroRNA binding sites altered by the BRCA1-rs9911630 variant. (DOCX 410 kb)

Genes (8): YY1, TBP, ZNF143, TMEM106A, POLR2A, BRCA1, SP1, MAFK
Column: 12885_2018_5133_MOESM1_ESM.docx-3-Table_S2_Data_sources_for_in_silico_analyses_of_variants_with_high_RegulomeDB_scores_continued_1

Paper: PMC6310952
